Paper: PMC9797854
Source: Rummagene, which extracts columns of genes from supplementary tables. Genes are given as human symbols even where the study used another organism, and not in the table's order.

Column: Table_5.docx-0-Genes; fimmu-13-1076045.nxml--Gene
Caption: Click here for additional data file
Genes (13): PPARGC1A SRXN1 SPP1 HOXD9 EZH2 KRT17 MYCN STMN1 MMP1 SLC7A11 SQSTM1 STC2 BSG
